Gene lists read by software from the paper's tables and supplementary files (Rummagene). Names were converted to human gene symbols, whatever the organism studied; row order is not kept.

Genes (108): HPX, FGG, LBP, KRT76, GAPDH, HRG, SERPINA1, C4A, KRT72, ACTB, KNG1, APOC3, JCHAIN, ITIH1, IGFALS, CFHR5, HPR, AGT, APOD, FGB, A2M, HBB, CFB, APOL1, SAA1, C4BPA, C2, C7, C8B, C5, AMBP, APOC4, FGA, S100A9, C1R, C1S, PLG, C8G, KRT4, KRT6C, SERPING1, GSN, KRT80, AHSG, KRT3, APOA2, TF, C6, KRT17, CD5L, CPN1, APOB, SAA2, APOA1, KRT6B, CLU, PON1, KRT9, KRT5, SERPINA3, APOA4, CPB2, F5, HP, KRT1, C1QC, KLKB1, SERPINF2, CFH, ITIH4, ANXA2, FLG2, KRT10, APOE, DSP, ALB, ITIH2, C8A, SULF1, HRNR, C9, A1BG, C3, PGLYRP2, LRG1, S100A6, F2, GLIPR2, CP, VTN, KRT13, KRT6A, C1QB, KRT2, COL1A2, KRT77, ORM1, KPRP, KRT16, FN1, SERPIND1, APOC1, C4B, KRT14, COL1A1, ACTC1, PROS1, APOC2
Column: 41467_2023_38383_MOESM7_ESM.xlsx-IC-MS_Fig_1f-Unnamed_1
Caption: Source Data

Genes (70): C1QC, SERPINA1, C4B, APOC3, APOL1, COL1A2, IGFALS, JCHAIN, LUM, MGP, PF4, FCN3, TTR, APOD, KIF20B, C8B, GLIPR2, C1QB, APOA4, CFHR5, C1R, F5, CFP, LRG1, HPR, APOC1, CPN2, CLU, C8G, C1QA, AGT, IGFBP3, APOM, CFH, HRG, COL1A1, TF, GPX3, SAA4, C1S, C6, SERPINA4, C8A, CD5L, CPB2, F11, APOC4, CAMP, APOA2, KNG1, PON1, FGG, SERPINA6, SERPINA3, LYZ, KLKB1, APOC2, CELSR2, HP, HABP2, SERPINC1, SAA1, ACTB, FN1, MYH9, LPA, HPX, LBP, C2, SERPING1
Column: 41467_2023_38383_MOESM7_ESM.xlsx-FigS2a-Unnamed_1
Caption: Source Data

Genes (69): TTR, APOL1, C1QC, CPB2, HRG, F5, C1R, APOD, ACTB, CNDP1, C8A, C1S, LBP, SERPING1, CFD, APOC3, JCHAIN, GLIPR2, CELSR2, CFH, PF4, SAA4, SAA1, COL1A2, APOC1, HP, LPA, TF, KIF20B, APOC2, APOC4, CFP, FN1, APOA4, CLU, C8B, MYH9, C2, PON1, C1QB, IGFBP3, KNG1, COL1A1, ITGA2B, F11, KLKB1, SERPINA3, SERPINC1, FGG, HPR, SERPINA6, C8G, CD5L, HPX, LRG1, F12, APOA2, C6, SERPINA4, APOM, CAMP, CPN2, MGP, HABP2, IGFALS, C4B, AGT, LUM, SERPINA1
Column: 41467_2023_38383_MOESM7_ESM.xlsx-FigS2a-Unnamed_5
Caption: Source Data

Genes (402): HRG, APOM, PTGIR, AXL, IL1A, TFPI, IL3, LAMP1, TLN2, C4BPB, SLC5A8, KLHL29, FGL2, SPI1, NUAK1, ABCG1, IGF2BP1, FRMD5, ACKR1, PTCHD4, BMX, IL33R, HTR2A, TM6SF1, GP6, CD47, CYSLTR2, F8, SORL1, RAI14, EPO, RASGRP2, AJUBA, IGF1R, NOL9, MCAM, OLR1, F10, THBS1, PRICKLE1, ERP29, PDZD2, FSAF1, ITGA2B, SLC7A11, ANKRD1, BLZF1, TNFRSF10D, P4HB, WASF3, TC2N, RND3, F11, ADGRB3, TCN1, RBM11, ATE1, PROC, SELE, IRS2, NRG1, FCGR2A, ITPR3, ODAD1, TFR2, ART4, HHIP, VWF, RUNX1T1, PDIA4, STXBP6, FGA, SELPLG, ADRA2A, PTPN3, CD93, VEPH1, IFNG, BMP6, MYLK, FCER2, ITGA5, DIAPH3, MYCT1, CD274, DIPK2B, THAP9, FGF2, PPP1R10, HTR2C, SERPINA10, APOA5, F11R, F3, HFE, IL10, PIK3CB, KLHL13, ITGAL, LPL, CCL17, KITLG, EFCAB3, CSF3, HIVEP1, APOA1, RPN1, CCDC190, CLNK, PDCD6IP, BMP2, CX3CL1, ADAMTS18, ITGA4, CCL7, F2R, IL11, OSM, WAS, CXCL6, PGM1, CCR1, SELP, SAMD4A, MOV10L1, ITGA10, STXBP2, SYK, KNG1, GPR176, RFX2, DGKE, GATA1, LAMP2, APOE, LRP8, SCARB1, ELANE, MMP10, BCAT1, GAS6, CPB2, CCR3, GDF6, SORT1, NUDT19, FBLIM1, TGFB2, P2RY1, LYPD1, SULF1, FLI1, NTN4, GP5, APOD, GNA15, APOB, ANXA2, CPXM2, F5, SFXN3, APOC3, OR7C1, TBXA2R, MRAP2, MMP9, ITGAM, MPO, TIMP1, TMC1, HYDIN, HNRNPH3, ANO6, ARSJ, TUBD1, F13B, NENF, DLGAP4, MMRN1, APOF, LAMA4, UQCC3, CXCL10, PLXNA4, ABL2, TYRO3, PRAMEF12, CALCRL, PDPK1, IGF1, MTHFR, F13A1, STX2, ITGA6, SEC24C, LMNA, RUNX1, CADM1, BMAL2, HMCN1, PYCR3, GP9, PSAT1, SOD3, SACS, TMEM217, C4BPA, ARHGAP29, ATF1, MTHFD1L, PDGFA, NNMT, PROCR, MYH7B, LPAR1, CRTAC1, USF1, CXCL5, U2AF2, BLK, SERPINE1, HMGA2, F2RL3, F2, GDF3, CD83, SPTBN1, VEGFC, CALHM5, FLRT2, ZNF366, PCDH10, RAB3C, NUCKS1, KCNT2, HTR1B, MPL, PTX3, FAM43A, TAL1, LEP, ADGRL4, ANGPT2, TXNRD1, PMM2, XIAP, LRRC70, CD40LG, VAMP8, MARCHF4, JAM3, MERTK, BDNF, KIF20A, STAB2, GDPD2, HABP2, SHROOM4, LDLRAD3, EDN1, SPATA16, LEPR, BMP4, CCL16, MNMIP1, TGFB1, COL8A1, MMP1, TNF, FAM124B, CTTN, CEP55, PCSK7, VLDLR, HAS1, VEGFA, PTPRB, SHBG, ADORA2A, PGM2L1, GSDMC, TREML1, PDGFB, SULT1E1, TIMP2, HP, ADRB2, EFHC1, VCL, PSMD3, PDIA6, CTTNBP2NL, ADAMTS13, THPO, P4HA3, ROCK1, PLPP4, GALNT15, MSMP, NEDD4, SHISA3, IGF2BP2, PROS1, PROZ, SSH2, DPP9, GPX8, TBXAS1, SLA2, AFG1L, MEDAG, CXCL12, MMP13, LIPI, EVA1C, ITGB1, P2RX1, ERG, IRF2BPL, LPA, PIR, APOBR, IL1B, LRP1, MRS2, TMEM266, MMP3, CENATAC, NAALAD2, SLC35G2, CHSY3, CD63, IGSF23, DAB2IP, APOA4, F2RL1, STXBP5, PLA2G4C, CRYBG1, LYPD6, PMCH, SRC, KIF18B, HOXA9, ART1, F7, SCN8A, GPR183, MPP4, APOH, NHSL2, WIPF1, PALMD, GPX3, CXCL8, CSF2, GNAS, GNA13, MACIR, SSH1, HADHB, NFE2, GDF7, NT5E, ERP44, ST6GALNAC3, FTL, ADAMTS1, LRP2, CLEC14A, SERPINA5, PLG, GNA12, IRS1, NCBP1, CD109, ZNF496, CCL5, CD9, UBR1, POU4F1, ANO2, IL4R, LIF, INSYN2B, FAT4, EPS15L1, AGXT2, EFEMP1, SRPX2, NRG3, TMEM107, CXCR2, FOXC2, SERPIND1, ZBTB42, CXCR1, LCAT, SERPING1, ESM1, STX4, HAMP
Column: 41467_2023_38383_MOESM4_ESM.xlsx-Tab_1_Antibody_reagents-Unnamed_2
Caption: treatment after a first VTE event (VEBIOS Coagulation). The discovery cohort, VEBIOS ER (Fig. **1**)  Supplementary Data 1

Genes (18): GGH, C3, CFI, C2, APOF, C4BPA, CFB, C8A, CFH, C9, TFR2, SERPINA7, CFHR5, C8B, C5, C1R, CD302, C1S
Column: 41467_2023_38383_MOESM4_ESM.xlsx-Tab_7_STRING-Unnamed_4
Caption: treatment after a first VTE event (VEBIOS Coagulation). The discovery cohort, VEBIOS ER (Fig. **1**)  Supplementary Data 1

Genes (14): C6, C8B, CFHR4, CD302, CFI, C4BPA, C1R, APOF, C9, F9, CFH, C8A, SERPINA7, C5
Column: 41467_2023_38383_MOESM4_ESM.xlsx-Suppl_Table_S13-Supplementary_table_S13_-_Plasma_level_correlations_with_CFHR5_in_VEBIOS_Coagulation_by_SBA_analysis
Caption: treatment after a first VTE event (VEBIOS Coagulation). The discovery cohort, VEBIOS ER (Fig. **1**)  Supplementary Data 1

Paper: PMC10247781
